Gene lists read by software from the paper's tables and supplementary files (Rummagene). Names were converted to human gene symbols, whatever the organism studied; row order is not kept.

Genes (8): ERBB3, ERBB4, IGF2R, INSR, IGF1R, IRS2, MTOR, NRG1
Column: main.nxml--Symbol; main.nxml--Ensemble_ID
Caption: ERBB4, suggesting that NRG1-ERBB pathway is downregulated at the transcription level by INK128 treatment (**Table 2**)  Transcriptome changes in INK128-treated NF2-null AC-CRISPR cellsENSG00000185950ENSG00000140443ENSG00000171105ENSG00000197081ENSG00000065361ENSG00000178568ENSG00000198793ENSG00000157168

Paper: PMC7949095
